Paper: PMC10776601 (part 44 of 47)
Source: Rummagene, which extracts columns of genes from supplementary tables. Genes are given as human symbols even where the study used another organism, and not in the table's order.

Column: 41598_2024_51427_MOESM2_ESM.xlsx-16_shMfn1_TMZ_Jensen_Enrichr-Unnamed_581
Caption: DMSO and shMfn1 TMZ cells, respectively, detected in three replicates per condition (Supplementary Dataset **S1**)  Supplementary Dataset S1
Genes (8): ATP1B3, ATP6V1H, EIF2S1, GPD1, IGF2R, PPIA, SDCBP, TUFM

Column: 41598_2024_51427_MOESM2_ESM.xlsx-16_shMfn1_TMZ_Jensen_Enrichr-Unnamed_582
Caption: DMSO and shMfn1 TMZ cells, respectively, detected in three replicates per condition (Supplementary Dataset **S1**)  Supplementary Dataset S1
Genes (8): ATP6V1D, DPP7, IGF2R, KRT76, PROCR, QDPR, UBE2V2, VCL

Column: 41598_2024_51427_MOESM2_ESM.xlsx-16_shMfn1_TMZ_Jensen_Enrichr-Unnamed_583
Caption: DMSO and shMfn1 TMZ cells, respectively, detected in three replicates per condition (Supplementary Dataset **S1**)  Supplementary Dataset S1
Genes (7): CALD1, COL5A1, HGS, MYH10, PDIA6, PPIC, QDPR

Column: 41598_2024_51427_MOESM2_ESM.xlsx-16_shMfn1_TMZ_Jensen_Enrichr-Unnamed_584
Caption: DMSO and shMfn1 TMZ cells, respectively, detected in three replicates per condition (Supplementary Dataset **S1**)  Supplementary Dataset S1
Genes (8): ATP5MF, ATP6V1A, CMPK1, COL5A1, DNAJB11, MAN2A1, MAN2B2, YARS1

Column: 41598_2024_51427_MOESM2_ESM.xlsx-16_shMfn1_TMZ_Jensen_Enrichr-Unnamed_585
Caption: DMSO and shMfn1 TMZ cells, respectively, detected in three replicates per condition (Supplementary Dataset **S1**)  Supplementary Dataset S1
Genes (8): EOGT, GNB2, HSPA9, MAN2B2, PLAA, RTN3, TUFM, UAP1L1

Column: 41598_2024_51427_MOESM2_ESM.xlsx-16_shMfn1_TMZ_Jensen_Enrichr-Unnamed_586
Caption: DMSO and shMfn1 TMZ cells, respectively, detected in three replicates per condition (Supplementary Dataset **S1**)  Supplementary Dataset S1
Genes (8): ATP6V1H, CMPK1, COPB2, EEF1A1, FDPS, GNB1, GNB2, UBE2V1

Column: 41598_2024_51427_MOESM2_ESM.xlsx-16_shMfn1_TMZ_Jensen_Enrichr-Unnamed_587
Caption: DMSO and shMfn1 TMZ cells, respectively, detected in three replicates per condition (Supplementary Dataset **S1**)  Supplementary Dataset S1
Genes (8): ATP6V1D, GNB1, HSPA4, MASP1, PLAA, PMEL, PROCR, UBE2N

Column: 41598_2024_51427_MOESM2_ESM.xlsx-16_shMfn1_TMZ_Jensen_Enrichr-Unnamed_588
Caption: DMSO and shMfn1 TMZ cells, respectively, detected in three replicates per condition (Supplementary Dataset **S1**)  Supplementary Dataset S1
Genes (7): CBX3, GNAS, HGS, MYH10, PPIB, UBE2N, VCP

Column: 41598_2024_51427_MOESM2_ESM.xlsx-16_shMfn1_TMZ_Jensen_Enrichr-Unnamed_589
Caption: DMSO and shMfn1 TMZ cells, respectively, detected in three replicates per condition (Supplementary Dataset **S1**)  Supplementary Dataset S1
Genes (8): DDX5, GNAS, GPD1, NONO, PPIA, PPID, UBA1, YARS1

Column: 41598_2024_51427_MOESM2_ESM.xlsx-16_shMfn1_TMZ_Jensen_Enrichr-Unnamed_590
Caption: DMSO and shMfn1 TMZ cells, respectively, detected in three replicates per condition (Supplementary Dataset **S1**)  Supplementary Dataset S1
Genes (8): ATP6V1A, HSPA9, IDH2, MAN2B1, PSMD12, UBA1, UBE2V2, VCL

Column: 41598_2024_51427_MOESM2_ESM.xlsx-16_shMfn1_TMZ_Jensen_Enrichr-Unnamed_591
Caption: DMSO and shMfn1 TMZ cells, respectively, detected in three replicates per condition (Supplementary Dataset **S1**)  Supplementary Dataset S1
Genes (7): BLMH, CBX1, COPA, DDX6, FDPS, MAN2B1, PPIC

Column: 41598_2024_51427_MOESM2_ESM.xlsx-16_shMfn1_TMZ_Jensen_Enrichr-Unnamed_592
Caption: DMSO and shMfn1 TMZ cells, respectively, detected in three replicates per condition (Supplementary Dataset **S1**)  Supplementary Dataset S1
Genes (8): ATP6V1A, BLMH, CMPK1, GALK1, HSPA4, MSN, PSMD11, RTN3

Column: 41598_2024_51427_MOESM2_ESM.xlsx-16_shMfn1_TMZ_Jensen_Enrichr-Unnamed_593
Caption: DMSO and shMfn1 TMZ cells, respectively, detected in three replicates per condition (Supplementary Dataset **S1**)  Supplementary Dataset S1
Genes (8): CBX3, GALK1, GGH, IDI1, PLAA, PSMD14, RTN3, YWHAE

Column: 41598_2024_51427_MOESM2_ESM.xlsx-16_shMfn1_TMZ_Jensen_Enrichr-Unnamed_594
Caption: DMSO and shMfn1 TMZ cells, respectively, detected in three replicates per condition (Supplementary Dataset **S1**)  Supplementary Dataset S1
Genes (8): COPB2, LGALS3BP, NONO, PSMD13, TBCA, UBE2V1, VCP, YWHAE

Column: 41598_2024_51427_MOESM2_ESM.xlsx-16_shMfn1_TMZ_Jensen_Enrichr-Unnamed_595
Caption: DMSO and shMfn1 TMZ cells, respectively, detected in three replicates per condition (Supplementary Dataset **S1**)  Supplementary Dataset S1
Genes (8): COPB1, DDX5, EIF2S2, IDH2, LGALS3BP, MASP1, VCP, YWHAB

Column: 41598_2024_51427_MOESM2_ESM.xlsx-16_shMfn1_TMZ_Jensen_Enrichr-Unnamed_596
Caption: DMSO and shMfn1 TMZ cells, respectively, detected in three replicates per condition (Supplementary Dataset **S1**)  Supplementary Dataset S1
Genes (8): CBX1, DBI, DDX5, EIF2S1, FBLN1, PPIB, PSMD12, YWHAB

Column: 41598_2024_51427_MOESM2_ESM.xlsx-16_shMfn1_TMZ_Jensen_Enrichr-Unnamed_597
Caption: DMSO and shMfn1 TMZ cells, respectively, detected in three replicates per condition (Supplementary Dataset **S1**)  Supplementary Dataset S1
Genes (8): COPA, DBI, IGF2R, LAMC1, MSN, NDRG1, PPIA, PSMD12

Column: 41598_2024_51427_MOESM2_ESM.xlsx-16_shMfn1_TMZ_Jensen_Enrichr-Unnamed_598
Caption: DMSO and shMfn1 TMZ cells, respectively, detected in three replicates per condition (Supplementary Dataset **S1**)  Supplementary Dataset S1
Genes (8): COPA, GGH, LAMC1, PSMD11, QDPR, RTN4, VCL, YBX1

Column: 41598_2024_51427_MOESM2_ESM.xlsx-16_shMfn1_TMZ_Jensen_Enrichr-Unnamed_599
Caption: DMSO and shMfn1 TMZ cells, respectively, detected in three replicates per condition (Supplementary Dataset **S1**)  Supplementary Dataset S1
Genes (8): FBLN5, NASP, PPIC, PSMD14, RBM8A, SGSH, TBCA, YBX1

Column: 41598_2024_51427_MOESM2_ESM.xlsx-16_shMfn1_TMZ_Jensen_Enrichr-Unnamed_600
Caption: DMSO and shMfn1 TMZ cells, respectively, detected in three replicates per condition (Supplementary Dataset **S1**)  Supplementary Dataset S1
Genes (8): ATP6V1A, CAPRIN1, DPP3, EIF2S2, PSMD13, PSMD14, RPS4X, SGSH

Column: 41598_2024_51427_MOESM2_ESM.xlsx-16_shMfn1_TMZ_Jensen_Enrichr-Unnamed_601
Caption: DMSO and shMfn1 TMZ cells, respectively, detected in three replicates per condition (Supplementary Dataset **S1**)  Supplementary Dataset S1
Genes (8): CNN2, EIF2S1, FBLN1, GNAS, LASP1, PSMD13, RPS4X, RTN3

Column: 41598_2024_51427_MOESM2_ESM.xlsx-16_shMfn1_TMZ_Jensen_Enrichr-Unnamed_602
Caption: DMSO and shMfn1 TMZ cells, respectively, detected in three replicates per condition (Supplementary Dataset **S1**)  Supplementary Dataset S1
Genes (8): ALDH2, CYCS, DDX1, IGF2R, LASP1, NDRG1, PMEL, SDCBP

Column: 41598_2024_51427_MOESM2_ESM.xlsx-16_shMfn1_TMZ_Jensen_Enrichr-Unnamed_603
Caption: DMSO and shMfn1 TMZ cells, respectively, detected in three replicates per condition (Supplementary Dataset **S1**)  Supplementary Dataset S1
Genes (8): ALDH2, CA6, COPB1, DPP7, QDPR, RTN4, UBA1, VCP

Column: 41598_2024_51427_MOESM2_ESM.xlsx-16_shMfn1_TMZ_Jensen_Enrichr-Unnamed_604
Caption: DMSO and shMfn1 TMZ cells, respectively, detected in three replicates per condition (Supplementary Dataset **S1**)  Supplementary Dataset S1
Genes (8): CA6, DDX5, FBLN1, FBLN5, GUSB, MAN2A1, MAN2B1, NASP

Column: 41598_2024_51427_MOESM2_ESM.xlsx-16_shMfn1_TMZ_Jensen_Enrichr-Unnamed_605
Caption: DMSO and shMfn1 TMZ cells, respectively, detected in three replicates per condition (Supplementary Dataset **S1**)  Supplementary Dataset S1
Genes (8): ATP6V1H, BLMH, CAPRIN1, DPP3, GUSB, NDRG1, PSMD12, YWHAG

Column: 41598_2024_51427_MOESM2_ESM.xlsx-16_shMfn1_TMZ_Jensen_Enrichr-Unnamed_606
Caption: DMSO and shMfn1 TMZ cells, respectively, detected in three replicates per condition (Supplementary Dataset **S1**)  Supplementary Dataset S1
Genes (8): ATP6V1D, CNN2, COPA, DYNLRB1, GNAS, LPP, YWHAG, YWHAH

Column: 41598_2024_51427_MOESM2_ESM.xlsx-16_shMfn1_TMZ_Jensen_Enrichr-Unnamed_607
Caption: DMSO and shMfn1 TMZ cells, respectively, detected in three replicates per condition (Supplementary Dataset **S1**)  Supplementary Dataset S1
Genes (8): CYCS, GLRX3, MYH10, PSMD11, RTN4, SAE1, SDCBP, YWHAH

Column: 41598_2024_51427_MOESM2_ESM.xlsx-16_shMfn1_TMZ_Jensen_Enrichr-Unnamed_608
Caption: DMSO and shMfn1 TMZ cells, respectively, detected in three replicates per condition (Supplementary Dataset **S1**)  Supplementary Dataset S1
Genes (8): ATP6AP1, COPE, DPP7, FBLN5, GLRX3, HSPA9, PSMD14, UBA1

Column: 41598_2024_51427_MOESM2_ESM.xlsx-16_shMfn1_TMZ_Jensen_Enrichr-Unnamed_609
Caption: DMSO and shMfn1 TMZ cells, respectively, detected in three replicates per condition (Supplementary Dataset **S1**)  Supplementary Dataset S1
Genes (8): ATP6AP1, CNN3, DCXR, GALK1, HSPA8, MAN2A1, MAN2B1, PSMD13

Column: 41598_2024_51427_MOESM2_ESM.xlsx-16_shMfn1_TMZ_Jensen_Enrichr-Unnamed_610
Caption: DMSO and shMfn1 TMZ cells, respectively, detected in three replicates per condition (Supplementary Dataset **S1**)  Supplementary Dataset S1
Genes (8): ATP6AP2, ATP6V1H, BLMH, CNN2, DCXR, FBLN1, HSPA4, YWHAE

Column: 41598_2024_51427_MOESM2_ESM.xlsx-16_shMfn1_TMZ_Jensen_Enrichr-Unnamed_611
Caption: DMSO and shMfn1 TMZ cells, respectively, detected in three replicates per condition (Supplementary Dataset **S1**)  Supplementary Dataset S1
Genes (8): ABHD14B, ATP6AP2, ATP6V1D, DYNLRB1, IDH1, LGALS3BP, NDRG1, SDCBP

Column: 41598_2024_51427_MOESM2_ESM.xlsx-16_shMfn1_TMZ_Jensen_Enrichr-Unnamed_612
Caption: DMSO and shMfn1 TMZ cells, respectively, detected in three replicates per condition (Supplementary Dataset **S1**)  Supplementary Dataset S1
Genes (8): ABHD14B, DPP7, IDH2, MYH10, PRKCSH, RPS3A, RTN4, SAE1

Column: 41598_2024_51427_MOESM2_ESM.xlsx-16_shMfn1_TMZ_Jensen_Enrichr-Unnamed_613
Caption: DMSO and shMfn1 TMZ cells, respectively, detected in three replicates per condition (Supplementary Dataset **S1**)  Supplementary Dataset S1
Genes (8): CALD1, COPE, FBLN5, MSN, RPS3A, YARS1, YWHAB, YWHAZ

Column: 41598_2024_51427_MOESM2_ESM.xlsx-16_shMfn1_TMZ_Jensen_Enrichr-Unnamed_614
Caption: DMSO and shMfn1 TMZ cells, respectively, detected in three replicates per condition (Supplementary Dataset **S1**)  Supplementary Dataset S1
Genes (8): DNM1, DPP3, DSTN, GALK1, HSPA9, LAMC1, MAN2A1, YWHAZ

Column: 41598_2024_51427_MOESM2_ESM.xlsx-16_shMfn1_TMZ_Jensen_Enrichr-Unnamed_615
Caption: DMSO and shMfn1 TMZ cells, respectively, detected in three replicates per condition (Supplementary Dataset **S1**)  Supplementary Dataset S1
Genes (8): CNN2, DNM1, DNM2, GGH, HSPA8, UAP1L1, YBX1, YWHAE

Column: 41598_2024_51427_MOESM2_ESM.xlsx-16_shMfn1_TMZ_Jensen_Enrichr-Unnamed_616
Caption: DMSO and shMfn1 TMZ cells, respectively, detected in three replicates per condition (Supplementary Dataset **S1**)  Supplementary Dataset S1
Genes (8): ATP6V1H, DNM2, EEF1G, ELAVL1, HSPA4, LGALS3BP, SDCBP, TBCA

Column: 41598_2024_51427_MOESM2_ESM.xlsx-16_shMfn1_TMZ_Jensen_Enrichr-Unnamed_617
Caption: DMSO and shMfn1 TMZ cells, respectively, detected in three replicates per condition (Supplementary Dataset **S1**)  Supplementary Dataset S1
Genes (8): ATP6V1B2, ATP6V1D, DPP7, EEF1G, HSPA2, IDH1, LMNB1, PRKCSH

Column: 41598_2024_51427_MOESM2_ESM.xlsx-16_shMfn1_TMZ_Jensen_Enrichr-Unnamed_618
Caption: DMSO and shMfn1 TMZ cells, respectively, detected in three replicates per condition (Supplementary Dataset **S1**)  Supplementary Dataset S1
Genes (8): ATP6V1B2, EIF2S1, IDH2, MAN2A1, MYH10, MYH9, RBM3, YWHAB

Column: 41598_2024_51427_MOESM2_ESM.xlsx-16_shMfn1_TMZ_Jensen_Enrichr-Unnamed_619
Caption: DMSO and shMfn1 TMZ cells, respectively, detected in three replicates per condition (Supplementary Dataset **S1**)  Supplementary Dataset S1
Genes (8): ATP6V1H, BLVRA, IGF2R, LAMC1, LASP1, MSN, MYH9, YARS1

Column: 41598_2024_51427_MOESM2_ESM.xlsx-16_shMfn1_TMZ_Jensen_Enrichr-Unnamed_620
Caption: DMSO and shMfn1 TMZ cells, respectively, detected in three replicates per condition (Supplementary Dataset **S1**)  Supplementary Dataset S1
Genes (8): ATP6V1D, BLVRA, CASP8, DSTN, HSPA9, OTUB1, QDPR, YBX1

Column: 41598_2024_51427_MOESM2_ESM.xlsx-16_shMfn1_TMZ_Jensen_Enrichr-Unnamed_621
Caption: DMSO and shMfn1 TMZ cells, respectively, detected in three replicates per condition (Supplementary Dataset **S1**)  Supplementary Dataset S1
Genes (8): BMP1, CASP3, ELAVL1, FDPS, GGH, MYH10, OTUB1, PLEC

Column: 41598_2024_51427_MOESM2_ESM.xlsx-16_shMfn1_TMZ_Jensen_Enrichr-Unnamed_622
Caption: DMSO and shMfn1 TMZ cells, respectively, detected in three replicates per condition (Supplementary Dataset **S1**)  Supplementary Dataset S1
Genes (8): CA6, COL5A1, HSPA4, LAMA5, LMNB1, PLEC, TBCA, YARS1

Column: 41598_2024_51427_MOESM2_ESM.xlsx-16_shMfn1_TMZ_Jensen_Enrichr-Unnamed_623
Caption: DMSO and shMfn1 TMZ cells, respectively, detected in three replicates per condition (Supplementary Dataset **S1**)  Supplementary Dataset S1
Genes (8): CBX3, HSPA2, HSPA9, LAMA5, LRRFIP1, MAN2B2, RBM3, USP14

Column: 41598_2024_51427_MOESM2_ESM.xlsx-16_shMfn1_TMZ_Jensen_Enrichr-Unnamed_624
Caption: DMSO and shMfn1 TMZ cells, respectively, detected in three replicates per condition (Supplementary Dataset **S1**)  Supplementary Dataset S1
Genes (8): EIF2S1, GNB2, HSPA8, LASP1, NONO, PDXK, USP14, YWHAG

Column: 41598_2024_51427_MOESM2_ESM.xlsx-16_shMfn1_TMZ_Jensen_Enrichr-Unnamed_625
Caption: DMSO and shMfn1 TMZ cells, respectively, detected in three replicates per condition (Supplementary Dataset **S1**)  Supplementary Dataset S1
Genes (8): CASP8, DCTN2, GNB1, HSPA4, IDH2, IGF2R, PDXK, YWHAH

Column: 41598_2024_51427_MOESM2_ESM.xlsx-16_shMfn1_TMZ_Jensen_Enrichr-Unnamed_626
Caption: DMSO and shMfn1 TMZ cells, respectively, detected in three replicates per condition (Supplementary Dataset **S1**)  Supplementary Dataset S1
Genes (8): CASP3, CBX1, DCTN2, GLRX3, IDH1, LAMA4, QDPR, UBE2N

Column: 41598_2024_51427_MOESM2_ESM.xlsx-16_shMfn1_TMZ_Jensen_Enrichr-Unnamed_627
Caption: DMSO and shMfn1 TMZ cells, respectively, detected in three replicates per condition (Supplementary Dataset **S1**)  Supplementary Dataset S1
Genes (8): ATP6AP1, BMP1, CA6, GNAS, IDH2, LAMA4, MSN, MVP

Column: 41598_2024_51427_MOESM2_ESM.xlsx-16_shMfn1_TMZ_Jensen_Enrichr-Unnamed_628
Caption: DMSO and shMfn1 TMZ cells, respectively, detected in three replicates per condition (Supplementary Dataset **S1**)  Supplementary Dataset S1
Genes (8): COL5A1, DCXR, GGH, LRRFIP1, MSN, MVP, SLC3A2, UBA1

Column: 41598_2024_51427_MOESM2_ESM.xlsx-16_shMfn1_TMZ_Jensen_Enrichr-Unnamed_629
Caption: DMSO and shMfn1 TMZ cells, respectively, detected in three replicates per condition (Supplementary Dataset **S1**)  Supplementary Dataset S1
Genes (8): ATP6AP2, DSTN, MAN2B1, MAN2B2, PRELP, SLC3A2, TBCA, YWHAG

Column: 41598_2024_51427_MOESM2_ESM.xlsx-16_shMfn1_TMZ_Jensen_Enrichr-Unnamed_630
Caption: DMSO and shMfn1 TMZ cells, respectively, detected in three replicates per condition (Supplementary Dataset **S1**)  Supplementary Dataset S1
Genes (8): ABHD14B, BLMH, EIF2S2, GGH, GNB2, MAT2B, PRELP, YWHAH

Column: 41598_2024_51427_MOESM2_ESM.xlsx-16_shMfn1_TMZ_Jensen_Enrichr-Unnamed_631
Caption: DMSO and shMfn1 TMZ cells, respectively, detected in three replicates per condition (Supplementary Dataset **S1**)  Supplementary Dataset S1
Genes (8): ATP1A1, COPE, CTPS1, EIF2S1, GLRX3, GNB1, MAT2B, TBCA

Column: 41598_2024_51427_MOESM2_ESM.xlsx-16_shMfn1_TMZ_Jensen_Enrichr-Unnamed_632
Caption: DMSO and shMfn1 TMZ cells, respectively, detected in three replicates per condition (Supplementary Dataset **S1**)  Supplementary Dataset S1
Genes (8): ATP1A1, ATP6AP1, HSPA2, IGF2R, PICALM, RPS3A, THBS1, UBE2N

Column: 41598_2024_51427_MOESM2_ESM.xlsx-16_shMfn1_TMZ_Jensen_Enrichr-Unnamed_633
Caption: DMSO and shMfn1 TMZ cells, respectively, detected in three replicates per condition (Supplementary Dataset **S1**)  Supplementary Dataset S1
Genes (8): CKAP5, DCXR, EIF2S1, GALK1, GNAS, NCALD, QDPR, THBS1

Column: 41598_2024_51427_MOESM2_ESM.xlsx-16_shMfn1_TMZ_Jensen_Enrichr-Unnamed_634
Caption: DMSO and shMfn1 TMZ cells, respectively, detected in three replicates per condition (Supplementary Dataset **S1**)  Supplementary Dataset S1
Genes (8): ATP6AP2, EPN2, HSPD1, IGF2R, NASP, NCALD, UBA1, YWHAE

Column: 41598_2024_51427_MOESM2_ESM.xlsx-16_shMfn1_TMZ_Jensen_Enrichr-Unnamed_635
Caption: DMSO and shMfn1 TMZ cells, respectively, detected in three replicates per condition (Supplementary Dataset **S1**)  Supplementary Dataset S1
Genes (8): ABHD14B, CAND1, COL5A1, DNM2, HSPD1, LGALS3BP, MAN2B1, QDPR

Column: 41598_2024_51427_MOESM2_ESM.xlsx-16_shMfn1_TMZ_Jensen_Enrichr-Unnamed_636
Caption: DMSO and shMfn1 TMZ cells, respectively, detected in three replicates per condition (Supplementary Dataset **S1**)  Supplementary Dataset S1
Genes (8): BLMH, BMP1, CAND1, CAPRIN1, CTPS1, RCN1, UGP2, YWHAB

Column: 41598_2024_51427_MOESM2_ESM.xlsx-16_shMfn1_TMZ_Jensen_Enrichr-Unnamed_637
Caption: DMSO and shMfn1 TMZ cells, respectively, detected in three replicates per condition (Supplementary Dataset **S1**)  Supplementary Dataset S1
Genes (8): COL5A1, DBI, GALK1, GMDS, GNAS, RPS3A, SFPQ, UGP2

Column: 41598_2024_51427_MOESM2_ESM.xlsx-16_shMfn1_TMZ_Jensen_Enrichr-Unnamed_638
Caption: DMSO and shMfn1 TMZ cells, respectively, detected in three replicates per condition (Supplementary Dataset **S1**)  Supplementary Dataset S1
Genes (8): CKAP5, CYCS, DCT, GMDS, LAMC1, MAN2B2, MAPK1, YWHAE

Column: 41598_2024_51427_MOESM2_ESM.xlsx-16_shMfn1_TMZ_Jensen_Enrichr-Unnamed_639
Caption: DMSO and shMfn1 TMZ cells, respectively, detected in three replicates per condition (Supplementary Dataset **S1**)  Supplementary Dataset S1
Genes (8): BPNT1, EEF1D, EPN2, GNB2, LGALS3BP, MAPK1, UBA1, YBX1

Column: 41598_2024_51427_MOESM2_ESM.xlsx-16_shMfn1_TMZ_Jensen_Enrichr-Unnamed_640
Caption: DMSO and shMfn1 TMZ cells, respectively, detected in three replicates per condition (Supplementary Dataset **S1**)  Supplementary Dataset S1
Genes (8): BPNT1, DNM2, GNB1, MAN2B1, MAPK3, MYH9, SGSH, YWHAB

Column: 41598_2024_51427_MOESM2_ESM.xlsx-16_shMfn1_TMZ_Jensen_Enrichr-Unnamed_641
Caption: DMSO and shMfn1 TMZ cells, respectively, detected in three replicates per condition (Supplementary Dataset **S1**)  Supplementary Dataset S1
Genes (8): BLMH, HMGB2, LAMB2, MAPK3, RCN1, RPS4X, THOP1, UBE2N

Column: 41598_2024_51427_MOESM2_ESM.xlsx-16_shMfn1_TMZ_Jensen_Enrichr-Unnamed_642
Caption: DMSO and shMfn1 TMZ cells, respectively, detected in three replicates per condition (Supplementary Dataset **S1**)  Supplementary Dataset S1
Genes (8): CXCL1, DYNLRB1, GNAS, LAMB1, LAMB2, LASP1, OTUB1, SFPQ

Column: 41598_2024_51427_MOESM2_ESM.xlsx-16_shMfn1_TMZ_Jensen_Enrichr-Unnamed_643
Caption: DMSO and shMfn1 TMZ cells, respectively, detected in three replicates per condition (Supplementary Dataset **S1**)  Supplementary Dataset S1
Genes (8): ALDH2, DBI, DCT, LAMB1, PLEC, SAE1, SOD2, UBA1

Column: 41598_2024_51427_MOESM2_ESM.xlsx-16_shMfn1_TMZ_Jensen_Enrichr-Unnamed_644
Caption: DMSO and shMfn1 TMZ cells, respectively, detected in three replicates per condition (Supplementary Dataset **S1**)  Supplementary Dataset S1
Genes (8): CA6, COPE, EEF1D, HMGB1, HSPE1, LAMA5, MAN2B1, SOD2

Column: 41598_2024_51427_MOESM2_ESM.xlsx-16_shMfn1_TMZ_Jensen_Enrichr-Unnamed_645
Caption: DMSO and shMfn1 TMZ cells, respectively, detected in three replicates per condition (Supplementary Dataset **S1**)  Supplementary Dataset S1
Genes (8): BLMH, GUSB, HSPE1, LAMC1, MYH9, PICALM, SOD3, USP14

Column: 41598_2024_51427_MOESM2_ESM.xlsx-16_shMfn1_TMZ_Jensen_Enrichr-Unnamed_646
Caption: DMSO and shMfn1 TMZ cells, respectively, detected in three replicates per condition (Supplementary Dataset **S1**)  Supplementary Dataset S1
Genes (7): GALK1, PDXK, SGSH, SOD1, SOD3, THOP1, YWHAG

Column: 41598_2024_51427_MOESM2_ESM.xlsx-16_shMfn1_TMZ_Jensen_Enrichr-Unnamed_647
Caption: DMSO and shMfn1 TMZ cells, respectively, detected in three replicates per condition (Supplementary Dataset **S1**)  Supplementary Dataset S1
Genes (7): DCTN2, GALC, OTUB1, RPS4X, SOD1, YWHAE, YWHAH

Column: 41598_2024_51427_MOESM2_ESM.xlsx-16_shMfn1_TMZ_Jensen_Enrichr-Unnamed_648
Caption: DMSO and shMfn1 TMZ cells, respectively, detected in three replicates per condition (Supplementary Dataset **S1**)  Supplementary Dataset S1
Genes (7): GALC, GALNS, GLRX3, LAMA4, LASP1, LGALS3BP, PLEC

Column: 41598_2024_51427_MOESM2_ESM.xlsx-16_shMfn1_TMZ_Jensen_Enrichr-Unnamed_649
Caption: DMSO and shMfn1 TMZ cells, respectively, detected in three replicates per condition (Supplementary Dataset **S1**)  Supplementary Dataset S1
Genes (8): ALDH2, ATP6AP1, GALNS, GNPDA1, LAMA5, MVP, PRKCSH, YWHAB

Column: 41598_2024_51427_MOESM2_ESM.xlsx-16_shMfn1_TMZ_Jensen_Enrichr-Unnamed_650
Caption: DMSO and shMfn1 TMZ cells, respectively, detected in three replicates per condition (Supplementary Dataset **S1**)  Supplementary Dataset S1
Genes (8): CA6, DCTN3, DCXR, GNPDA1, HMGB2, USP14, XPNPEP1, YWHAB

Column: 41598_2024_51427_MOESM2_ESM.xlsx-16_shMfn1_TMZ_Jensen_Enrichr-Unnamed_651
Caption: DMSO and shMfn1 TMZ cells, respectively, detected in three replicates per condition (Supplementary Dataset **S1**)  Supplementary Dataset S1
Genes (8): ATP6AP2, CRMP1, CXCL1, GLB1, GUSB, LAMC1, PDXK, XPNPEP1

Column: 41598_2024_51427_MOESM2_ESM.xlsx-16_shMfn1_TMZ_Jensen_Enrichr-Unnamed_652
Caption: DMSO and shMfn1 TMZ cells, respectively, detected in three replicates per condition (Supplementary Dataset **S1**)  Supplementary Dataset S1
Genes (8): ABHD14B, CD9, DBI, DCTN2, GLB1, SLC3A2, YBX1, YWHAG

Column: 41598_2024_51427_MOESM2_ESM.xlsx-16_shMfn1_TMZ_Jensen_Enrichr-Unnamed_653
Caption: DMSO and shMfn1 TMZ cells, respectively, detected in three replicates per condition (Supplementary Dataset **S1**)  Supplementary Dataset S1
Genes (8): BAX, CD9, ELAVL1, HMGB1, LAMA4, RPS3A, STRN3, YWHAH

Column: 41598_2024_51427_MOESM2_ESM.xlsx-16_shMfn1_TMZ_Jensen_Enrichr-Unnamed_654
Caption: DMSO and shMfn1 TMZ cells, respectively, detected in three replicates per condition (Supplementary Dataset **S1**)  Supplementary Dataset S1
Genes (8): BAX, GALM, GLRX3, HSPD1, LAMC1, LMNB1, MVP, YWHAZ

Column: 41598_2024_51427_MOESM2_ESM.xlsx-16_shMfn1_TMZ_Jensen_Enrichr-Unnamed_655
Caption: DMSO and shMfn1 TMZ cells, respectively, detected in three replicates per condition (Supplementary Dataset **S1**)  Supplementary Dataset S1
Genes (8): ATP6AP1, DCTN3, DNM1, DNPEP, GALM, RBM3, VIM, YBX1

Column: 41598_2024_51427_MOESM2_ESM.xlsx-16_shMfn1_TMZ_Jensen_Enrichr-Unnamed_656
Caption: DMSO and shMfn1 TMZ cells, respectively, detected in three replicates per condition (Supplementary Dataset **S1**)  Supplementary Dataset S1
Genes (8): CAND1, CRMP1, DCXR, EPN2, GPD1L, LASP1, SGSH, VIM

Column: 41598_2024_51427_MOESM2_ESM.xlsx-16_shMfn1_TMZ_Jensen_Enrichr-Unnamed_657
Caption: DMSO and shMfn1 TMZ cells, respectively, detected in three replicates per condition (Supplementary Dataset **S1**)  Supplementary Dataset S1
Genes (8): ATP6AP2, CASP8, DNM2, GPD1L, MAT2A, RPS4X, SLC3A2, SSBP1

Column: 41598_2024_51427_MOESM2_ESM.xlsx-16_shMfn1_TMZ_Jensen_Enrichr-Unnamed_658
Caption: DMSO and shMfn1 TMZ cells, respectively, detected in three replicates per condition (Supplementary Dataset **S1**)  Supplementary Dataset S1
Genes (8): ABHD14B, CASP3, EEF1G, GMDS, LASP1, RAN, SSBP1, STRN3

Column: 41598_2024_51427_MOESM2_ESM.xlsx-16_shMfn1_TMZ_Jensen_Enrichr-Unnamed_659
Caption: DMSO and shMfn1 TMZ cells, respectively, detected in three replicates per condition (Supplementary Dataset **S1**)  Supplementary Dataset S1
Genes (7): ALDH2, CA6, DCT, HSPD1, OXCT1, RAN, RPS3A

Column: 41598_2024_51427_MOESM2_ESM.xlsx-16_shMfn1_TMZ_Jensen_Enrichr-Unnamed_660
Caption: DMSO and shMfn1 TMZ cells, respectively, detected in three replicates per condition (Supplementary Dataset **S1**)  Supplementary Dataset S1
Genes (6): ATP6V1B2, CA6, DNPEP, LRRFIP1, NAA25, YWHAZ

Column: 41598_2024_51427_MOESM2_ESM.xlsx-16_shMfn1_TMZ_Jensen_Enrichr-Unnamed_661
Caption: DMSO and shMfn1 TMZ cells, respectively, detected in three replicates per condition (Supplementary Dataset **S1**)  Supplementary Dataset S1
Genes (5): CAND1, DNM1, GUSB, MAPK1, MYH9

Column: 41598_2024_51427_MOESM2_ESM.xlsx-16_shMfn1_TMZ_Jensen_Enrichr-Unnamed_662
Caption: DMSO and shMfn1 TMZ cells, respectively, detected in three replicates per condition (Supplementary Dataset **S1**)  Supplementary Dataset S1
Genes (5): BLVRA, BPNT1, DNM2, MAT2A, YWHAG

Column: 41598_2024_51427_MOESM2_ESM.xlsx-16_shMfn1_TMZ_Jensen_Enrichr-Unnamed_663
Caption: DMSO and shMfn1 TMZ cells, respectively, detected in three replicates per condition (Supplementary Dataset **S1**)  Supplementary Dataset S1
Genes (5): BUB3, EEF1G, GMDS, OTUB1, YWHAH

Column: 41598_2024_51427_MOESM2_ESM.xlsx-16_shMfn1_TMZ_Jensen_Enrichr-Unnamed_664
Caption: DMSO and shMfn1 TMZ cells, respectively, detected in three replicates per condition (Supplementary Dataset **S1**)  Supplementary Dataset S1
Genes (5): GLRX3, OXCT1, PDLIM5, PLEC, SFPQ

Column: 41598_2024_51427_MOESM2_ESM.xlsx-16_shMfn1_TMZ_Jensen_Enrichr-Unnamed_665
Caption: DMSO and shMfn1 TMZ cells, respectively, detected in three replicates per condition (Supplementary Dataset **S1**)  Supplementary Dataset S1
Genes (5): ATP6AP1, ATP6V1B2, LAMA5, MAPK3, NAA25

Column: 41598_2024_51427_MOESM2_ESM.xlsx-16_shMfn1_TMZ_Jensen_Enrichr-Unnamed_666
Caption: DMSO and shMfn1 TMZ cells, respectively, detected in three replicates per condition (Supplementary Dataset **S1**)  Supplementary Dataset S1
Genes (5): DCXR, MAPK1, MYH9, RRM2, USP14

Column: 41598_2024_51427_MOESM2_ESM.xlsx-16_shMfn1_TMZ_Jensen_Enrichr-Unnamed_667
Caption: DMSO and shMfn1 TMZ cells, respectively, detected in three replicates per condition (Supplementary Dataset **S1**)  Supplementary Dataset S1
Genes (5): ATP6AP2, BLVRA, BPNT1, LAMB2, PDXK

Column: 41598_2024_51427_MOESM2_ESM.xlsx-16_shMfn1_TMZ_Jensen_Enrichr-Unnamed_668
Caption: DMSO and shMfn1 TMZ cells, respectively, detected in three replicates per condition (Supplementary Dataset **S1**)  Supplementary Dataset S1
Genes (5): ABHD14B, BUB3, DCTN2, OTUB1, SGTA

Column: 41598_2024_51427_MOESM2_ESM.xlsx-16_shMfn1_TMZ_Jensen_Enrichr-Unnamed_669
Caption: DMSO and shMfn1 TMZ cells, respectively, detected in three replicates per condition (Supplementary Dataset **S1**)  Supplementary Dataset S1
Genes (6): CTPS1, LAMA4, LAMB1, PDLIM5, PLEC, RPS3A

Column: 41598_2024_51427_MOESM2_ESM.xlsx-16_shMfn1_TMZ_Jensen_Enrichr-Unnamed_670
Caption: DMSO and shMfn1 TMZ cells, respectively, detected in three replicates per condition (Supplementary Dataset **S1**)  Supplementary Dataset S1
Genes (6): LAMA5, MAPK3, MVP, NAP1L1, RPS3A, YWHAZ

Column: 41598_2024_51427_MOESM2_ESM.xlsx-16_shMfn1_TMZ_Jensen_Enrichr-Unnamed_671
Caption: DMSO and shMfn1 TMZ cells, respectively, detected in three replicates per condition (Supplementary Dataset **S1**)  Supplementary Dataset S1
Genes (6): CKAP5, DNM1, RRM2, SLC3A2, SSRP1, USP14

Column: 41598_2024_51427_MOESM2_ESM.xlsx-16_shMfn1_TMZ_Jensen_Enrichr-Unnamed_672
Caption: DMSO and shMfn1 TMZ cells, respectively, detected in three replicates per condition (Supplementary Dataset **S1**)  Supplementary Dataset S1
Genes (6): DNM2, EPN2, LAMB2, PDXK, PRELP, SOD1

Column: 41598_2024_51427_MOESM2_ESM.xlsx-16_shMfn1_TMZ_Jensen_Enrichr-Unnamed_673
Caption: DMSO and shMfn1 TMZ cells, respectively, detected in three replicates per condition (Supplementary Dataset **S1**)  Supplementary Dataset S1
Genes (6): DCTN2, DNM2, EEF1G, MAT2B, NAP1L4, SGTA

Column: 41598_2024_51427_MOESM2_ESM.xlsx-16_shMfn1_TMZ_Jensen_Enrichr-Unnamed_674
Caption: DMSO and shMfn1 TMZ cells, respectively, detected in three replicates per condition (Supplementary Dataset **S1**)  Supplementary Dataset S1
Genes (6): ATP1A1, GALNS, LAMA4, LAMB1, RCN1, SFPQ

Column: 41598_2024_51427_MOESM2_ESM.xlsx-16_shMfn1_TMZ_Jensen_Enrichr-Unnamed_675
Caption: DMSO and shMfn1 TMZ cells, respectively, detected in three replicates per condition (Supplementary Dataset **S1**)  Supplementary Dataset S1
Genes (6): ATP6V1B2, MVP, NAP1L1, SFPQ, THBS1, XPNPEP1

Column: 41598_2024_51427_MOESM2_ESM.xlsx-16_shMfn1_TMZ_Jensen_Enrichr-Unnamed_676
Caption: DMSO and shMfn1 TMZ cells, respectively, detected in three replicates per condition (Supplementary Dataset **S1**)  Supplementary Dataset S1
Genes (6): DCT, GLB1, MYH9, NCALD, SLC3A2, SSRP1

Column: 41598_2024_51427_MOESM2_ESM.xlsx-16_shMfn1_TMZ_Jensen_Enrichr-Unnamed_677
Caption: DMSO and shMfn1 TMZ cells, respectively, detected in three replicates per condition (Supplementary Dataset **S1**)  Supplementary Dataset S1
Genes (6): BLVRA, EEF1D, GALM, HSPD1, PRELP, SOD1
